Source: Rummagene, which extracts columns of genes from supplementary tables. Genes are given as human symbols even where the study used another organism, and not in the table's order.

Genes (7): HTT APP SNCA GAD2 SNAP25 MAP6 NMNAT2
Column: fncel-19-1613379.nxml-TABLE_1-Proteins

Paper: PMC12358401
